Gene lists read by software from the paper's tables and supplementary files (Rummagene). Names were converted to human gene symbols, whatever the organism studied; row order is not kept.

Genes (6): AKR1B1, AKR1B10, AKR1C1, AKR1C2, AKR1C3, GPX2
Column: antioxidants-11-01762.nxml--Target_Gene
Caption: CFX96 Touch Real-Time PCR Detection System (Biorad, Milan, Italy) using the primers listed below (**Table 2**)  List of primers18SAKR1B1AKR1B10AKR1C1AKR1C2AKR1C3GPX2

Paper: PMC9495378
